Paper: PMC7317205
Gene lists read by software from the paper's tables and supplementary files (Rummagene). Names were converted to human gene symbols, whatever the organism studied; row order is not kept.

Column: FSB2-34-6099.nxml--Unnamed_0
Caption: was associated with mRNA expression of adipose macrophage (CD68, MRC1) and T cell (CD4, CD**2**)  Correlation between RBP4 mRNA expression and inflammatory marker mRNA expression in white adipose tissueCD68CD163MRC1CCL18CCR7CCL4CCL2TLR4IL10CD200RTNFACD11CCD4CD25FOXP3
Genes (14): CCL18 CCL2 CCL4 CCR7 CD163 CD200R1 CD4 CD68 FOXP3 IL10 ITGAX MRC1 TLR4 TNF
